Paper: PMC12002641
Gene lists read by software from the paper's tables and supplementary files (Rummagene). Names were converted to human gene symbols, whatever the organism studied; row order is not kept.

Column: pgen.1011652.s005.xlsx-organoid_somatic_variants-Gene_refGene
Genes (243): PRL CIMAP2 FOXC2 GJB1 NOC4L PPP6R2 OGDHL TRIM40 LYVE1 TMCC2 BCKDHB HHAT PNKD MUC12 OTOGL HOXA6 HCAR2 GART PDCD6IP PCDHA9 HRNR ZNF296 SLC5A5 BTN3A1 IGLL1 PGAP3 ATP13A5 MTUS1 SDE2 RBM3 ADGRV1 SKA3 FREM1 TRIM16 CALR MED26 RTL3 CHIC1 TCHH CHD5 SETDB1 KDR FANCB SPTBN5 LYPD1 ZNF831 ZNF707 EPHA10 DAGLA UNC45A KDM5A OR2M7 NLGN2 LRRK1 ARHGAP31 MUC5B ZRANB1 NFASC LPCAT4 CD300LF HNRNPH3 TBC1D2B NSUN4 KRTAP10-7 SLC35B1 PSMB4 ZBED3 NUFIP1 PAX4 NTN3 PDIA4 FAM149A SH3KBP1 ACSM2B FCGBP PFKFB4 SIGLEC11 SMCO1 DST TAS2R5 PPP4R1 HSD17B4 OR4C16 ABCA5 UPK3BL1 INHBE APH1A FOXA1 CACNA1B DMD IQSEC3 RRP8 PCDHB8 PC DOCK7 FASTK PHF12 YWHAG SULF1 ATP1A1 RASAL3 PNPLA6 TAP1 VWA5A ASB6 NYNRIN RNF112 EBF4 GFUS PCDHGA3 ATXN7L1 UTP20 CYP7B1 CEP170 NCOR2 HJURP CCM2 UGGT1 KRTAP9-2 PARD3 MACF1 SLFN5 HERC1 GNAS KCNN3 ARFGEF1 OR4D11 CNTNAP3B KMT2C OR10G2 HMGA2 INTS1 ODC1 ITGAE RALGAPA2 UBFD1 SLC16A5 EP300 TP53 PADI4 LRAT MYO9A AKAP11 ARHGAP5 ABCA13 SEC24A MACC1 YIF1B FCGR2B ZC3H13 CEP170B FAM237A TAS1R2 AGAP6 ZER1 NPIPB15 ZNF681 HUS1B WDR90 CELF2 MYO3A CABP1 SPDYE4 OR10AC1 FNDC7 CATSPER1 CHD3 ZNF646 SLC7A6 APC2 BRPF3 DTX2 NCOA6 TPTE PRKRA EEF1A1 DYNC1H1 RBM10 CACNA1G LMAN1 B3GLCT ARSI DPF3 GATA4 OR6C6 FAM86B2 CROCC NVL SEPTIN9 SPOP NR3C2 WSCD2 LRRIQ3 MRE11 MXRA5 DYNAP KCTD7 BEST2 RALA AHNAK2 FRG2B ARRDC1 DISC1 ZNF7 STOX1 AGAP5 S100A8 C8orf58 PRAMEF15 KRT4 TTYH3 UNC13C SUPV3L1 CLSTN1 CDH2 ANKIB1 CHST9 PEX1 DHDDS WDR19 PCDHGA1 RNMT JCAD MAGEL2 CD93 PSG5 SPATA31C2 ZBTB9 WAS MUC4 ATG4D BAZ2A OR13G1 KIF11 DCUN1D1 DPP4 MS4A8 ABRAXAS2 RLIM EPHA2 ITSN1 DET1 UACA

Column: pgen.1011652.s005.xlsx-tumor_tissue_somatic_variants-Gene_refGene
Genes (2388): FKTN ZNF227 SPATA31H1 MN1 MYH13 NECAP1 FAM135B RABEP2 TBP PRSS53 PPFIA3 DAB1 PLCD3 GSTA1 ZFP82 KDM5A KCNIP1 NPAS3 ZNF385A MTF1 MSMB TMEM63A TTC23 DFFA MAPK1 ASH1L TBK1 ZNF91 NUP133 COL27A1 POFUT4 PDZD7 ZNF333 RAB39A S100P ZZEF1 TBC1D30 DSG1 DUSP12 ESYT2 ZNF623 DET1 HEATR6 RNF19A APOB RNF113A KRT28 TRIM44 USP37 ZNF331 DIP2B ADAMTS12 LAMC1 DNAH11 MYH7 BARD1 RNF133 ELOA2 FHL1 NADK ERAP2 CPED1 GRM8 ATP5F1C LSMEM1 CDKL5 SHROOM2 LSM6 PLEKHA8 FCHO2 ATP2B1 STIM2 BDP1 PRKCQ DUSP16 FRAS1 ZNF639 CACNA1E ADAMTS18 DIPK2A LRRFIP1 BLTP3B RBBP6 TCP11 LTN1 SGO2 WASHC5 SPN COL6A1 DRICH1 UNC13B WDFY4 TRAPPC9 SLIT3 ZNF594 PCDHA9 COL4A4 ADCY9 DCAF12L1 STK32B S100Z MATCAP2 TNFRSF1A TLN2 NACA EFHB PCDHGB3 TGM3 UBAP2L AP1B1 KPNA3 OR52K1 ZNF579 ZNF814 STRN3 ANO8 DDX54 TMEM101 ACOT12 GIGYF2 FCER1A ZFTA ZNF365 MUC12 TBC1D9B NEB ZMYM4 CDH15 YTHDC2 LAX1 AREL1 CNN3 TMPRSS7 FECH MEGF9 SCARA3 CNOT9 CTBP2 SERPINC1 INTS12 UTP6 MYOZ1 ERCC6L2 APAF1 LRRN1 GRIN3A CD83 UMOD OSBPL2 MDGA1 TNRC6B PPP1R12A PNMA1 CIC KIRREL3 RHOJ WASHC4 TGFBR1 EVC ANO6 C8orf48 WBP1L CTSV LTK TFE3 ZNF853 KATNAL2 KDR VWCE THSD7B OMD PARP1 WDR89 PRPF6 SIPA1 SLC12A3 MTA2 MPDZ TMEM131 CIMIP4 RP1 ZNF280B IL2RA RNF212B CYP19A1 ZNF429 AFG2A PDZD4 ACSM4 ZNF860 PTGFR GSR NRK POLR3A GDAP1 MOGAT2 NAGA NFIB ZC3H13 PKHD1L1 GABRA5 BTG4 BOC ADGRL4 GTF3C2 STRBP LINS1 ERVMER34-1 RAPH1 SLC43A2 CRYBG2 PLCL1 BCORL1 ACOX2 CELF1 ETFDH ALKBH1 KRT75 KRTCAP2 MAOA ACOD1 UGT1A6 OR7A10 ADGRG6 ELAVL4 ZMYM2 CFAP58 ABCA9 DSC2 PDHA2 ZKSCAN7 SLC13A2 RAB32 ZFHX4 U2SURP CYP27A1 BTBD9 FBXO38 RNF213 ACLY DDN MAP3K5 INTS2 PDXDC1 CNBD1 CD209 S100A8 CD6 FCHSD2 NSD2 RIMKLA MCTP1 NLRP8 LRP1B KANSL1 FOXN2 OR8U3 ODC1 LRRK2 LTA4H AMN ATXN3 HDAC6 BAZ2B CETN1 MAPK9 PLEKHH2 TTC21A CEBPZ ZNF546 SCAPER FAM47C HMCN2 GARIN3 PKMYT1 GINM1 CDH26 SLC10A4 TRMT6 CHERP TET2 CACYBP NDUFAF3 CNGB1 SETD4 TBC1D10C DPAGT1 SRPK1 BBOX1 CSF2RB ZNF586 COL26A1 DCAF8 RASIP1 TENM3 PRDM1 CAPN14 CC2D2A CASP9 SYNE2 LRRFIP2 SETD1A GPR45 OR13G1 CLSTN2 TTC28 LHX3 IFNLR1 SUDS3 RPAP1 SHANK1 PGLYRP2 BMP2K LNPEP PDCD2L WDR45 DHDH OR51L1 SLC22A23 BRAF DNAAF1 ANO7 YEATS2 TH TNRC6A C22orf15 PRAMEF4 SHBG HAGHL LMLN FOXP3 MIOX DCLK2 LUZP1 ACAN TMEM245 MEF2D FCMR PPCS EPHA7 SUSD2 ATP2C2 PRKDC PRKRA THEMIS MMRN2 MYO5C DRGX LCE2D TG SOX17 NLRP9 DST PTPRS TERT PAQR8 ZNF780B INTS1 XPO1 ZFHX2 RTF2 FCGBP RAPGEF2 C4orf51 N4BP1 ZNF397 ZNF732 ZSWIM2 CELA3B RLF ZFR CIITA PDE11A NUFIP1 ADAD1 PRKAA2 PBK CD33 PPOX PSAT1 DICER1 SHISA2 HCN2 RCC2 GDF7 ZFP1 NEBL CLEC4A TMEM255A SCARB2 RABGEF1 DMD RUBCN ZNF438 PTX3 SLC25A27 FAM120B FBXW8 ZFYVE19 CDK16 XAF1 PPP1R26 HHIP MTBP USP36 UBR4 FAM171B GANAB NIN GTF2E2 PER2 KIF3C KMT2B SETD9 ZNF844 ITGA9 CCDC9 MIOS RLIM MS4A15 TAF1 PKHD1 ARMCX4 TK2 AOC3 UBN1 EIF5B SIGLEC11 AGMAT JCAD MYL12A OR51B4 VPS13D PLEKHA2 IGFBP3 GCNT1 ABCC9 RHBDL2 PDE5A OLIG3 PIWIL2 ZNF426 CHD7 ZNF470 CAP2 CYP7A1 BPTF GRIK4 IFT20 MAP1B SERPINB6 HNRNPL HEMGN LRRC24 TACC2 FGFR2 MRPL58 C9orf78 ROBO1 RARRES1 EYA2 KCNS3 SSUH2 ACSM1 BOP1 RPL6 CHST1 CEP170B THBS1 FBXO5 ILDR2 ACTR5 TSNAXIP1 RUFY2 PLCXD1 SIPA1L2 INTS13 NHERF4 SFPQ CCS CDH16 PPM1M PRMT1 DMAC1 EXOC8 SLC5A4 MGST2 ZNF43 LAMA5 MROH1 EIF4E2 AP3B1 CD163L1 NR3C2 PGAM4 HUWE1 PIGN CACNB1 PLRG1 CPS1 USP34 TUT7 DOCK7 TMEM131L TOX4 ARSF TMED7 RTL8B ZNF142 EVPL ZZZ3 TBC1D31 ZNF18 RSBN1L ZNF471 OR6C1 IFNGR1 IQSEC3 ATXN7L3 ZNF318 SNRPB GARRE1 KRT36 GLG1 ADAM19 ZNF793 GRK3 EIF2AK3 BMS1 MUC1 DNA2 ASXL2 TASOR2 CNTROB PTCH1 HSPBAP1 GNPTAB PRSS12 PALB2 RIC8B ABHD13 NOC3L POLA1 RNPEPL1 USP17L7 KCNA10 CD34 KIF24 HRH1 RHOT1 VPS53 NINL ARHGEF12 LRFN4 ARSD ATG7 BCL3 CNNM4 ERBIN ZNF778 WWP1 ZMYND8 ZFP28 MDGA2 PPARG SLC49A4 POFUT3 CERS5 PGAP4 DPP10 SETD5 MED13 CHRNA3 NEIL3 GOLGA6L2 ATP5MC2 NCBP2L SEMA6D ASB12 YBX2 SPAG6 PAQR4 ANKFY1 RAD54L2 ZNF718 NHSL3 CHST15 MAPK8IP1 RUSC2 CAPN9 SERBP1 WIPF2 PDSS1 RBL2 CHD3 ZNF763 FLNB DTYMK NBAS MCM3AP TYSND1 RICTOR TNPO3 MACC1 FFAR4 PRP4K RAD51AP2 KPNA1 ABCA7 RPGR PLD6 CLINT1 TEAD2 NPY1R FGF9 CNTN5 SCN7A AHR ABCA13 PEX2 EIF2B2 DTX2 CCDC137 ADAM11 LMTK3 PCNT SLC4A1AP CLTB PTPRN PAMR1 RASGRP3 C12orf56 KMT2D DGLUCY AMH RFWD3 DMXL2 ZNF841 ZNF836 TFR2 VCAN KIF14 RBBP8 MAP7D3 KCNA4 AFMID BPIFB2 ZNF208 TRPV2 PLCB3 CELF4 CAPN2 COL11A1 DIS3L2 VEGFB CLASP2 LARGE1 EEF1D COMMD10 LAMA3 TBPL2 ZNF676 C8orf76 RNF168 TRA2B ATAD3B PLAA HSPA4L POFUT1 MSS51 ZNF671 PLEKHM3 RPS2 TUT4 HSP90AA1 COQ5 GNAL POLQ TRIM67 KDM3A CNKSR2 MTCL1 ZNF85 KCNJ13 RTKN2 SERPINB12 MTRES1 TMC1 TRPM3 EML6 CRYBG3 DDOST SEC62 SLC45A3 PBLD HMGXB3 SLC16A1 FCGR3A HSPA13 PIANP ELOVL7 OGDHL CREB5 PTGS2 COL4A1 KRT38 KANK1 SMOX CDKL1 DPP9 AGO3 B4GALT3 HMMR ADGRV1 ISM1 NR1D1 ZNF518A EXD1 HDLBP MYH10 MYH2 PI4KA DCPH1 URGCP CD101 RASGRP2 PCLO NAA25 JARID2 FOXF2 CCN1 LHX9 NOL9 NPEPPS GRAMD4 PRRC2B TTC32 TMEM171 NYNRIN KIF5C HTRA4 KREMEN2 DYM KCNH7 DAZAP1 SRGAP3 LYST KNDC1 ANKS3 GATA1 PROSER1 ZNF551 SLC35F5 C1S TARS3 ATP8A1 ANKRD28 LATS2 RBAK TBCD ESYT1 CAMSAP1 GNAQ SCN4A HDAC9 IFNAR1 MGAM2 MTR TDRD10 ANP32E ZNF608 ODF2 SCN8A PDE3A PALLD FAM161A CMTM7 AXIN1 LAMA2 ANKRD12 IRAG2 ATP7B KHSRP SLFN11 CEP170 PLEKHA3 FRMD5 CEP44 ZBTB49 ZC3H12D ACSM2B PIK3C2B FER1L6 SBNO1 NBEA VWA8 JPH1 PTH1R POU2AF3 EPHA3 CCDC63 SACM1L DYNC1LI1 LONP2 NALF1 SLC5A12 TM9SF3 PDE4A ZNF735 XKR5 ENGASE HSPB6 PCDHGA5 DOCK9 ARHGAP23 MYMK AHNAK2 MSH4 ANKRD16 C3 PLIN2 ANKRD30A LIAT1 PCDHB6 NAAA USP6 ITGAL ZGRF1 CDK13 HNRNPLL TNXB MPRIP MAP4 SCAF1 VIRMA MED1 OR8H1 KLF14 ZNF724 OBP2B ANKRD18B NHLRC2 IFNA8 OR12D2 RGS12 ZNF680 ITGA5 HIBCH CPSF3 ADAMTS3 NAV3 SH2D3A MYCBP2 TLDC2 KIF26A OR7D4 MXRA8 KLHL26 HSPG2 TMEM266 RELA DACT3 NR2F1 CSNK1G1 CFTR PAX6 STK10 ILF2 RNF14 METTL21A ZNF407 UBQLN1 GIMAP8 KIF18B PITPNM1 BBX SPTBN1 SDK1 COL11A2 ZNF678 CABYR SCX PCSK1 PCDHB4 HJURP ZNF808 ABCC5 PSMD9 TULP4 PTCD2 GPSM2 CNTN6 TTC12 KRT3 ANKRD36C MTSS1 DPYS KBTBD7 GRIK3 KLHL22 ZNF107 TBC1D19 PPP2R5D PRAM1 SRGAP1 ZSCAN2 PABPC3 MLLT10 COX7A2L RTEL1 TRIM40 ATP10B DSCAML1 SMG1 PDZRN4 OBSCN CRBN RFTN1 PARG PHC3 NEK11 TNRC18 APMAP HEATR5B ZNF354B IL1RAP GAREM1 SLC22A31 GAPDHS OR5B17 RHBDF2 ODAD2 TMIGD3 ITIH6 PELI2 PPIL2 BRAP POLD1 ZNF235 DDB2 CADM2 ZNF708 ANKRD6 PKDREJ NSD1 ERLIN2 NPR2 KRT5 ZNF140 MIER2 SHANK2 MAP3K15 SIRPG FAM177A1 ZFPM1 UBE2L3 MBD3L1 SLC7A6 CD226 SCD5 BNC1 HUNK OR14K1 EPPK1 KAT7 INCENP HAPSTR1 DAAM2 ITIH4 NHLRC1 FKBP4 NSUN4 TMEM43 BPIFA3 EIF3B MEX3C PRSS48 STK11IP BTBD3 ZBTB25 ZNF765 ABCD3 CRIM1 ITGB1 ETV5 EPB41L5 ANKRD11 HECW2 GRIP1 ZNF66 SLC44A3 ACADVL NOS3 FZR1 SYNE1 ARHGAP11A FOXD3 PXDNL SERPINA7 TOP6BL CD84 GTPBP6 AIFM1 FAIM DOCK10 USP24 PAPSS1 FUS ZNF518B GPR22 EPS8 EPRS1 LYVE1 SACS HERC2 TM6SF2 IBTK IER5L ATCAY NPR1 RAG2 TEX10 GBX1 MEGF8 SCN9A SSPN HACE1 TRRAP SLC30A8 PRKCI MAP4K1 SLC35B4 RTN3 MYO3A TRAF3 PRMT5 HNRNPA2B1 GOSR2 KLHL32 CLCN5 ZDBF2 USP11 IFT56 CA7 IRX2 STK38 DHX57 ADGRG3 CDON MACF1 EXOSC2 NMRK1 SOX6 CHST7 PASK SRRM1 SPR PGAP1 HRNR GRIA4 ZNF766 FSIP2 PRMT2 HCFC1 POMGNT1 GBP7 ESS2 CLUH SMAD1 BMPR2 UNC13A HDAC4 TAOK2 OR2AJ1 TUBB4B FIP1L1 DNM2 DHX35 OR9A2 FOXA1 NSMCE2 TRPV6 HECTD1 NF1 SACK1B KIDINS220 ANKS6 ZKSCAN4 RINT1 SHTN1 ETV1 KMT5B TBX1 DNAH12 KLC2 LRTM3 PKP4 ZNF665 SEPTIN4 PSPH TOB1 TKTL2 FHIP1B CAPN12 ICE1 KIR3DL3 ROCK2 SPEN NSF WDR27 MAP2 MLXIPL LTBP1 GPR26 BMP1 SLC4A1 AFF3 RYR3 ADAM20 SV2C MAGEL2 KIF3B LMX1B CUBN MAT2B SIRAL1 DHPS PITX2 ZNF454 TEF FBXL4 ZSWIM8 BCL11B ZNF20 ISY1 SOSTDC1 C11orf91 ZDHHC4 MEIS2 CAD SCARF2 ALOX15 FAAP100 PITRM1 SLC4A10 WRN BRCA1 ZNF571 VARS1 SKIC8 RIOK2 MEIOSIN QRICH1 CREBBP DIRAS3 ANO9 CERT1 INPP4B CNTN2 ZNF773 TBL1X GFM1 CACNA1I P2RX1 ERI2 TMEM52B PLOD3 FRMPD3 TBC1D12 MBD4 HELZ2 GRIPAP1 ADAM33 RPGRIP1L GAN KIF2A RABGAP1 TGFBR3 ATP6V1G3 NACA2 DBT GMCL2 SLC15A4 DNAJB7 CMAS KCNK2 CLIP2 KRTAP3-3 NRP2 PLOD2 ZNF626 VCAM1 LYG1 DDX59 ZNF480 DMGDH ZNF564 TMEM39B RTTN SCRN2 ROBO4 FSAF1 PSMD5 WDFY3 SEMG2 DAAM1 SBF2 PRRC2A PEAK1 NIBAN1 LGALSL RAD21 CSPG4 POLH HDAC5 DSTYK LEFTY1 RBM39 ATP9B MAP7D2 ZNF285 TECPR2 TEK TFRC BLTP2 SLC25A13 MAPKBP1 FAM111B QKI CNOT3 R3HCC1L SDR42E1 INPPL1 FGF21 APOH DNHD1 ADAM9 SLC25A11 ADAM2 FOXE3 OR4L1 RUNDC3A RARB TEX2 SORBS1 CRISP1 DNMT1 PSD2 USP32 CDH2 NR2F6 SLC26A4 ABCF1 RNF40 SYNM SLC22A12 CABS1 CRACR2A TFAP2E NPM3 ALDH16A1 LRP8 MS4A18 MTOR C9orf50 NEK9 CDC42BPB NPY4R WDR76 SLC71A1 AGPAT5 SLC38A11 CBLL2 PMS1 CUL4B EML1 SCAND3 MUC16 ARL6IP4 GFAP TSLIG3B TMPRSS6 ANKRD61 NAA16 PIK3C2A RPS9 SF3A2 CILP SPATA7 CCDC166 ZNF343 FAT1 CBFA2T3 PNLIPRP1 JAML FN1 CFAP20DC ATAD3A AKAP11 SPDYE4 ULK2 TM7SF3 TNFRSF17 GZMK GCN1 BRCA2 ABCA1 RALGAPA2 BCL9L BRWD1 ALMS1 TSGA10 USPL1 SUN5 CYP2A6 MACO1 DCHS2 CCDC81 GPR139 ABCA5 SPEF2 STEAP4 HAUS6 SLC5A8 TRMT1 ZNF10 STC1 EARS2 ZNF681 RNGTT MAST1 SLC8A3 PANX3 MEIS1 SHANK3 STK31 AGT PCDHA2 OPN5 SLCO2A1 IGF2R C5orf52 UBQLNL ANGPTL5 PCDHGA11 OR10J1 CSMD2 GOLGA3 CATSPER3 GSDMD FGF13 UGT1A10 SULF1 ECPAS TEP1 MAGEE1 PABPC1 SMG5 ZFTRAF1 INTS3 MS4A6E SFMBT1 KIF1A PLCH2 CD1A NHS DNAH10 CSAG3 KDM1A ATP11B MYO1D CCDC121 SLF2 AKAP4 FOXC2 TRIM37 FAM187B SMAP2 PRPF39 VWA3A RSPRY1 TNFRSF10A DISP1 SUSD6 DIPK1B NLGN3 IGFBP1 MORC4 MIF4GD LONRF2 LGSN TTF2 OLFM3 MTMR11 CLTC NEK3 VWA3B AFTPH FAT3 ARRDC1 SPTBN2 COL22A1 FRMD4A RNASE6 ZNF45 UBN2 LTBP4 BLM KRI1 CDK5RAP2 FGF22 GPR19 COL24A1 ZNF569 VPS41 TRPS1 PDE1B SLC28A3 ZNF418 NAP1L2 SEC11C ANKAR TP53 FAM135A DPYD RIF1 BRD10 SGPL1 HHATL PRKG2 CPXM1 PSMD4 TMEM130 HCAR2 PANK2 ZNF214 ZIC1 SOAT2 IRAK1 KRT81 ZNF804B AHDC1 ATXN7L1 USH2A PRSS16 NPIPB15 SHOC1 IKZF1 GPBP1 PKD1 TVP23B ZNF737 MECOM NCAPD2 GUCY2C STAB1 FAM3A BCL11A ADGRG4 VPS26B ANO4 GPATCH1 RFESD APBB1 CELSR3 DEAF1 ABCC2 CCDC102B HTR1F KBTBD11 EPG5 ZNF334 MAGEA3 MTCL2 RAB3GAP1 ARMH2 MAP4K5 MYH6 XDH ERC1 PPM1B HERC1 FAM47A XRCC6 CYSLTR2 KDM6A DCP1B DNAH5 FPGS FSD1L AP3S1 RPS6KL1 SH2D3C ZDHHC9 FRS2 SMTNL2 CTAGE1 WAS ZNF695 APPL1 CRIP2 ITGB3 KIF20B STAP2 HDX DCC TMEM170B CCL4L2 RPE65 ITGA7 ARHGAP44 PHF8 LIPE OR8I2 ZSCAN16 CASP8AP2 ABCA8 CWC25 ARHGEF17 MED13L PI16 NDUFAF1 OC90 MINDY1 MYCBPAP PCDHAC1 VMAC ZNF813 NAT10 MTTP ASTN2 MPL DGKH LTBP2 POLG IMPDH2 IGFN1 CUX2 SPG11 PPM1F CXCR4 PARP6 PPP1R18 ERBB3 TBC1D10B TCHP CXorf65 BOD1L1 APC MXRA5 TARM1 BAG4 ABCB10 ZMYM1 CLSTN1 ST8SIA6 ZCCHC9 CDKN2AIP EPHX1 ADH4 ADAMDEC1 MSN CAPSL MFSD11 CDH7 PIPOX LDHAL6B OR5M9 ZNF184 PCDHGA9 STT3B SIK3 PLG ABCA12 ZNF652 SALL1 CIART NLGN1 SREBF1 MZT2A VDAC2 TSEN15 OR51T1 TAF1L POLRMT PHETA1 TRPM5 BIRC6 AKNAD1 SRP54 LPL TRPM8 IPO7 PHF14 FAR1 REDIC1 E2F7 MAN2C1 NRDC ZNF721 CTSS PLCL2 ZNF543 B4GALT7 FAM53A LRRC10B CCR9 SETX NMD3 ZNF525 KIAA1549 MRGPRX2 PPFIBP2 SLC27A6 TRIM42 OR8G5 SLC6A8 POLR2B SLCO1C1 CEP78 ZNF99 ZNF776 RMP64 CDH1 AKAP12 ZNF200 OBI1 PAK4 AGAP5 NOLC1 CAAP1 CATSPERT KLHL40 GLI4 PRPF4 SERPINF1 FAM13B TMUB1 TLR5 CYP26C1 DHODH FUT7 TSPOAP1 CBX1 BLTP1 LPIN2 MZT2B BACH2 NR2C1 R3HDM1 MALSU1 HMCN1 TBCE PLEKHG7 LAMTOR1 KDM3B TMEM200A HS6ST2 OR10K1 UTP20 RBM12B XIRP2 ELMO2 EIF2B5 FEM1A NECTIN3 ANKRD36B MYO9A KBTBD4 GKAP1 ALK SLC35A5 MAML2 BCLAF1 ZNF519 CPSF1 PSMD11 IREB2 FOXC1 CROCC SPATA31E1 RABEPK PHACTR4 MARCO PRKG1 AMFR ZNF248 ACSL3 FAM193B IL31RA PTPN13 HELQ OR5K2 GPR137 C1QTNF4 HTR4 ZNF850 ACTR3B RACK1 PBX4 MUC4 SIRPA CACNA1F AMER3 NOL10 PCBP4 OR52E6 KATNIP CERS3 PITPNM2 KRT73 ZUP1 ASAP1 ZNF831 FHL5 SNRNP27 PSME4 TEX48 TMEM161A ZNF254 CCDC141 MNMIP1 RPE HYDIN AP2M1 WDR17 CLCA4 AP4E1 TNIK NDUFS5 RASAL2 CLGN GET4 TRABD2B MAGEB17 RNF123 RNF10 FAM111A SPECC1 ZNF530 ADGB NCOR1 DTL COPA SYTL3 DPYSL4 NRXN1 MYOF CHAT TASP1 GRIK1 AURKB ERO1B MAPK10 SYNRG CHGB QSOX2 MYO9B PDP1 ZNF273 TXNDC11 RAPGEF6 SCIN SPART OLFM1 FAM186A CMC4 UBAC1 PKP1 BATF3 DCTN6 SECISBP2 SETD6 NHLRC3 SLC20A1 GRPEL1 DACH1 ALAD HSP90B1 ZNF649 ZNF568 AGAP2 DDIAS UPK3BL1 ADCY3 PALM2AKAP2 ATE1 COL5A3 VPS13B OR6C3 TAS2R4 STAB2 MYO15A ARHGEF10 TAF4B RELN ZNF578 MUC5B GLT8D2 HEPHL1 SAMD7 FMN1 CDC42BPG KCNC3 SPATA19 ZNF439 MOCS2 ZNF714 ZNF280C TTN ZBTB43 DZANK1 ATL3 HCAR3 CCT5 UACA TMCO2 RAD50 TMEM45A PCDHGA3 SANBR MCMDC2 RERE KCNH5 TUBG2 SLC4A3 WDR87 TRPC5 STATH HLA-DQA2 PLPPR3 TRAPPC14 ZNF430 CACNA1D MYOCD CDK2AP2 ADGRG2 ZNF189 TKFC DLG3 CACNA1A SALL4 MAP7D1 NLRP2 ARHGAP39 GALNT7 RANBP17 SOCS6 TMEM39A ZNF479 CCDC82 ZNF891 DNASE1L3 DHX58 CLN3 LILRA1 SEZ6 BRINP3 ADD3 SAMD9 DUOX1 PCID2 LAS1L TAAR1 GULP1 BRDT SLTM LDAH RNF157 GPC2 GALNTL6 TDRD6 AADAC MAP1A RYK IQSEC2 ZNF292 PHF3 HDGFL3 ABCE1 AHRR KMT2E IP6K3 LARS1 ST6GALNAC2 POLE HPGD SEZ6L2 NEURL4 PPP4R3A TMEM25 KCP DDX27 ADGRE2 LYRM2 KRT8 VEGFA KIAA0513 LRSAM1 PLEC RAB1B CHPT1 VASH2 SPINK5 NOTUM PDLIM2 STX2 ZNF283 B4GALNT4 PDGFRB BTBD8 USP28 SUPT6H ZNF700 DNTT IGSF1 ITGAD EPS15L1 RABGGTA POTEB3 BZW1 IL17RE LRPPRC DCDC1 ATG14 MAP3K2 ZAN SHROOM4 SDK2 FEM1B KIF21B CPSF6 HFM1 UGGT1 CLCN2 OR2C1 PTPRD SCN11A ZC3H18 HBQ1 FREM3 ZNF93 LRRTM4 PCDH9 YLPM1 CDH10 DDX60 SPMIP4 RBM17 RAB11FIP1 KIF4B DDX42 MYT1L CACNA1G GABRR2 PIK3CG SLC29A4 DDX53 MMP20 FADS2 WLS JAKMIP2 AK7 PLA2G12A MIA2 GOLGB1 AJM1 SPRY1 RMC1 TMEM156 LACTBL1 CHIC2 SI KLRG1 CKAP5 RYR2 EVC2 ZNF141 PLCE1 ANKRD17 SVOP ZCCHC18 CPNE4 CLDN23 F5 SLK RAPGEF5 DNAH7 UBR5 SLC23A2 SERPINE3 GBF1 PRG4 ZNF506 INSC CHMP4C ALPK3 KCNT1 SP140L RNF180 ZNF675 C19orf38 UBE4A SMC2 FBH1 BTG3 FASN MYH8 XKR8 PDS5A CBL UBE2Q2 DCBLD1 COBLL1 EPB41L1 SLC25A51 ZFAND4 PTH2R GPR158 ZNF559 NUF2 DNAH2 ANKRD55 HECTD2 AKAP13 GABRQ PRUNE2 ATP2A3 VWA1 PHF2 RTL1 TCEA2 NME8 LMAN1 RIGI ZNF8 TMEM132A FRMPD4 MYLK PTPRG UBR2 TESPA1 TCERG1 ZC3H7B HACL1 ZMYM3 NUTM1 NOTCH3 ERC2 B3GNT2 GOLGA4 ZNF658 DNAH8 SLC30A9 TRMT5 MEI1 EXOC3 TRAPPC13 DENND5A SYN1 TBX6 INHBB MFNG C4orf54 HIRA ADGRL3 BCOR HMGCR NUP155 DPP3 AHCYL2 SP9 ACP3 PHYH LIMK1 LRP1 CD4 RESF1 KIFC2 IPO13 PRPF8 ZNF441 NCKAP5 USP53 AHNAK THSD4 GOLGA1 PPP1R14A PRR22 MTUS1 RAP1GDS1 FOXI3 PDHA1 ZNF112 PSMD2 ASAH2 PDE4B RILP PRMT9 ZFPM2 MDN1 HPRT1 CACNG2 ADAMTSL1 TDO2 TMC7 DCAF1 GPATCH11 CCDC124 USP44 CLCN4 MPG FLG ZNF431 WNK4 KAT6A SNX19 HPX GATA5 CMYA5 ACAD11 WDR97 YY1AP1 KCNA6 LRP2 LONRF3 ZNF257 LCT SUSD5 S1PR1 PRR14L RTN4 CNBD2 CCDC70 RBM47 NCSTN STARD9 CXorf66 STRIP1 ATM PCDHB8 ITSN1 MORC1 ERO1A MTCH2 NCOA7 SEMA5A UPB1 SLC26A8 MIB2 ECM2 CIT ZFYVE26 KRT80 SENP7 HLA-A FOXJ2 EGFLAM ZNF723 CCDC110 DNAH3 PHIP KCNJ10 UBXN8 TAS2R41 EFHC1 EYS PKLR METTL21C TAX1BP1 UTP25 FEM1C DOCK8 AP1S3 PTGR3 NEK10 LINGO4 CEL HECTD4 AMACR RECK OMA1 IQCH SLC15A2 NUAK2 VWF TNNT3 ZNRF3 VCL NDUFB8 TRMT2B NACC2 ZNF865 LRRC71 TLE2 TRIM62 ATG5 TCEAL2 SMARCD3 C1GALT1C1L DCAF12 SF3B1 ACBD5 SLC25A23 B3GALNT1 PIK3R5 CCDC116 SLC6A6 ANK3 MUC5AC SLC25A33 ROBO3 ACER3 ARFGEF3 SMPD1 CCNL1 MRPL24 ABLIM1 KY FAT4 AP3S2 LZTFL1 FASTKD5 TOR2A INSR PKM ZNF3 COPG2 KIFAP3 CYFIP1 BRIP1 LY86 TRABD2A ZNF451 CNTNAP3B ZNF727 ZNF729 TFAP4 ZNF878 COA8 FUT4 DIS3 TTLL5 F2R RSL1D1 OR5B3 DEPDC5 GNAI3 ROBO2 RNMT CPLANE1 QSER1 CFAP298 ERN2 CAMLG PRPF31 PRSS36 ANK2 CFHR1 BMPR1A DSP NLRP7 TBX20 MFN2 GARNL3 VWDE CHML USP54 ARHGAP32 WNK1 ZNF563 CEP131 ZBTB35 USF3 LRRC8D MID2 SEC31A NRAP NALCN NRXN3 GRM3 TEX13D LIN54 DSPP SON FREM1 ZNF493 TRIM41 ALOX12 CDK17 KLF15 PLAAT2 CYLC2 ZNF750 TTC7A CAND1 CDCA7 EHHADH SPATS2L AZI2 VCP PLXNB3 KCNB2 TPTE ZNF253 ZNF573 DDB1 XBP1 REV3L RASL11A C10orf90 TMEM126A MYO1E GLI1 NCOR2 COPS5 ADGRB2 SNAPC5 MAS1 HCCS USP30 TIAM1 YIF1B KCNMA1 PCDHGB6 YWHAB ZNF709 HIF1A LSG1 ARID2 JMJD1C JKAMP MARCKS SRL ZNF92 FZD3 FNDC3B ATP8B4 RNF6 FAT2 IRF8 TRIM66 POLDIP3 TRIM29 BAIAP2 METTL17 PRPS1L1 SULT2A1 GAS2 TRAK2 CD55 HIVEP2 URI1 KDM5B ACAD10 HNRNPUL2 VWA5B2 CCL14 DENND1A RAF1 KIAA1217 PELP1 NIPBL AFM USO1 SLC29A3 OSBPL8 TNFSF10 NOL4 TRIM49B GREB1L KMT2A TENM2 RABL2A TM6SF1 CCDC146 OS9 AGRP FKBP14 ZBTB8A ZC3H14 TOP2B RGS14 TSR3 KRT24 SLC30A4 PTPRQ SPDYC
